Paper: PMC6079068
Source: Rummagene, which extracts columns of genes from supplementary tables. Genes are given as human symbols even where the study used another organism, and not in the table's order.

Column: 41467_2018_5327_MOESM7_ESM.xlsx-工作表1-Unnamed_7
Caption: from eight patients, where tissues were available, for an average sequencing depth of 870× (3**4**)  Supplementary Data 4
Genes (67): KDM6A RNF43 ZNF217 IGF1R RUNX1T1 DDR2 FLT4 TET2 ERBB2 CSF1R C1S PDGFRA PMS1 HSD3B2 NOTCH2 CDH1 AURKB GAB2 SPEN CHEK2 EP300 CDK2 SPTA1 CYLD ARID1B ARID1A TERT AMER1 RET SLIT2 PTEN RB1 RICTOR NKX2-1 ROS1 MRE11 PIK3CG MAGI2 APC FGFR4 C1QA SF1 NOTCH1 CDK13 RBM10 NF1 ABCC11 PDCD1LG2 CREBBP PRKDC KMT2C BRCA2 MSH6 ABL2 ATRX VEGFA IL7R LRP1B EGFR FLT1 ROBO3 FAT1 FANCD2 TP53 SMAD2 CDK6 JAK2

Column: 41467_2018_5327_MOESM6_ESM.xlsx-工作表1-Unnamed_7
Caption: to DNA extraction and next-generationsequencing (NGS) of all coding exons and selected introns of 4**3**  Supplementary Data 3
Genes (170): TET2 SPEN GRM3 MYCN CDK13 U2AF2 ERBB3 CUL3 NOTCH4 SF1 NOTCH3 RUNX1T1 PIK3CG CREBBP BRD4 CHEK2 FUBP1 PTPRD ATR CDC73 TYR SNCAIP EPHA7 DICER1 DDR2 ABL2 PIK3R2 TSHR SOX2 ROS1 CCNE1 PTEN MAP3K1 ARID1A IL7R RAD51C CDH1 IRS2 PRDM1 TP53 PIK3CA KDR BRIP1 KIF5B CTNNA1 FCGR2A DNMT3A PTCH2 PMS1 FOXP1 CDK6 H3-3A DAXX AR NTRK3 KLHL6 PRKDC IGF1R KDM5A ASXL1 TSC2 TERT ATRX AXIN1 FAT1 STAT3 CASP8 MET BMPR1A DDR1 ABCC11 ABL1 NTRK2 SMAD3 NOTCH2 FLCN XRCC1 HGF GABRA6 BLM KIF1B ADGRA2 IRF4 BTK WT1 STK11 AURKB CHD2 TSC1 NF1 SMAD2 EPHB1 EPHA3 JAK3 NKX2-1 BCOR EPHB2 EPHA5 MITF CHD4 FANCA EPCAM SMARCA4 EPHB6 MAGI2 KDM5C SLIT2 MED12 CHEK1 EXT2 BRAF APC KEL AMER1 GAB2 KRAS EP300 ALK ZNF217 C1QA ARID2 RNF43 BCR CDH23 CSF1R HSD3B2 RB1 SF3B1 XPO1 MTOR ATM MYCL SPTA1 CDK12 BRCA2 ARID1B PML PREX2 EGFR RPTOR ARAF CDKN1A PLCG2 MRE11 POLE ROBO3 LRP1B C1S FLT1 FANCD2 CBLB KMT2C ACIN1 MSH6 MSR1 AKT2 MLH3 TRRAP ERBB4 PDGFRA NFKBIA ETV6 KMT2A FLT3 QKI ERBB2 PRKAR1A CDK2 NOTCH1 GRIN2A

Column: 41467_2018_5327_MOESM5_ESM.xlsx-工作表1-Supplementary_Data_2_Gene_list
Caption: feasible to perform genomic profiling of ctDNA from SCLC patients, pre-treatment plasma samples from **2**  Supplementary Data 2
Genes (36): FCGR2A CYP4A11 ARFRP1 AXIN2 PIK3C2B POLE CHEK2 ADGRA2 ROS1 MYC SNCAIP PTCH1 SETBP1 CCND2 KDM5A KRAS PAK3 AMER1 ERBB4 NOTCH2 FGFR3 BTK VHL ABCC11 GABRA6 MLH3 TRAF7 IL6ST CDK6 MAPK3 BCORL1 RANBP2 HRAS STAG2 EP300 TET2

Column: 41467_2018_5327_MOESM5_ESM.xlsx-工作表1-Unnamed_1
Caption: feasible to perform genomic profiling of ctDNA from SCLC patients, pre-treatment plasma samples from **2**  Supplementary Data 2
Genes (36): HSD17B3 RARA ABL1 NOTCH3 PALB2 CDK8 EPCAM FCGR2B CCN6 DAXX IL7R KDM5C MAX BCR FGFR4 TENT5C CIC MYCL GRIN2A SETD2 ARID1A RPS14 ERCC1 TFG CCND3 EMSY LIPT1 PTCH2 AXL STAT1 TRRAP KMT2A GATA1 PIK3CA PPP2R1A SOCS1

Column: 41467_2018_5327_MOESM5_ESM.xlsx-工作表1-Unnamed_2
Caption: feasible to perform genomic profiling of ctDNA from SCLC patients, pre-treatment plasma samples from **2**  Supplementary Data 2
Genes (35): KDM6A PIK3CB TSC1 WSCD1 LMO1 PTEN SF1 HSD3B1 EPHA2 FCGR3A DDR1 ABL2 CCNE1 STAT3 ARID1B GATA2 SOX10 CDKN1A PRDM1 MC1R RPS6KB1 CREBBP FH ERCC2 PRKN MYCN INHBA B2M RB1 NOTCH4 BLM GRM3 NUTM1 TGFBR1 FANCA

Column: 41467_2018_5327_MOESM5_ESM.xlsx-工作表1-Unnamed_3
Caption: feasible to perform genomic profiling of ctDNA from SCLC patients, pre-treatment plasma samples from **2**  Supplementary Data 2
Genes (36): FANCC PIK3CG SOX2 RPTOR EPHA3 GSK3B TGFBR2 ACIN1 STAT4 CD274 PREX2 BMPR1A ARID2 CDKN1B FLCN PTPN11 SF3B1 FGF10 INPP4B CRKL RBM10 DDR2 KMT2C KDR NPM1 MCL1 WT1 C1QA LRP1B HSD3B2 GATA3 PAX5 MYD88 BAK1 TSC2 ERCC3

Column: 41467_2018_5327_MOESM5_ESM.xlsx-工作表1-Unnamed_4
Caption: feasible to perform genomic profiling of ctDNA from SCLC patients, pre-treatment plasma samples from **2**  Supplementary Data 2
Genes (36): STK11 ASXL1 GATA4 KEAP1 ERG NRAS FLT1 ACVR1B PTPRD SOX9 FGF14 C1S MDM2 BAP1 PIK3R1 CDKN2A H3-3A EPHA5 LYN RET XPO1 PRKAA1 DICER1 MPL NBN TSHR CRLF2 IRF2 SFXN4 FANCD2 PBRM1 HSP90AA1 TMEM127 CD79A BRAF RUNX1

Column: 41467_2018_5327_MOESM5_ESM.xlsx-工作表1-Unnamed_5
Caption: feasible to perform genomic profiling of ctDNA from SCLC patients, pre-treatment plasma samples from **2**  Supplementary Data 2
Genes (36): ERRFI1 CARD11 HCLS1 IRF4 TSNARE1 AKT1 CDKN2B BRCA1 ATM PRKAR1A NSD1 EPHA7 RUNX1T1 ICOS TMPRSS2 BARD1 FANCE SPEN KEL RHEB PIK3R2 LZTR1 NCOR1 DNAH3 SLIT2 MRE11 MDM4 FGF19 XRCC1 QKI PCM1 CSF1R GATA6 FLT3 SUFU CD79B

Column: 41467_2018_5327_MOESM5_ESM.xlsx-工作表1-Unnamed_6
Caption: feasible to perform genomic profiling of ctDNA from SCLC patients, pre-treatment plasma samples from **2**  Supplementary Data 2
Genes (36): ESR1 SMAD2 CTCF FANCF MS4A1 BRCA2 FLT4 ATP9A HDAC1 AKT2 PRKCI FGF23 CDC73 IRS2 KIF1B NTRK1 RICTOR DNMT1 NF1 TNFAIP3 BCL2 SPOP ZBTB2 RAB35 IDH1 MED12 CASP8 TSPAN3 SUZ12 EPHB1 PDCD1LG2 MAGI2 CDKN2C GID4 PKD1L1 SDHA

Column: 41467_2018_5327_MOESM5_ESM.xlsx-工作表1-Unnamed_7
Caption: feasible to perform genomic profiling of ctDNA from SCLC patients, pre-treatment plasma samples from **2**  Supplementary Data 2
Genes (36): IDH2 ETV6 ZNF217 MAP2K1 CBFB ATR HDAC4 NTRK2 SDHAF2 NF2 JAK1 DNMT3A EPHB2 RAC1 SYK CTNNA1 BCL2L1 FGF3 FANCG CEBPA PDGFRA MEF2B TNFRSF14 SMAD3 GLI1 KIF5B MSH2 BRD2 TYR PRKDC RNASEL PLCG2 AKT3 FOXL2 CDH1 SPRY4

Column: 41467_2018_5327_MOESM5_ESM.xlsx-工作表1-Unnamed_8
Caption: feasible to perform genomic profiling of ctDNA from SCLC patients, pre-treatment plasma samples from **2**  Supplementary Data 2
Genes (36): U2AF1 PML ZNF703 NFE2L2 CDH23 SDHB IGF1R FANCL NTRK3 BRD3 FOXP1 ATRX EPHB6 RNF10 PDGFRB PRPF40B TOP1 MSH6 TAF1 CBL RAD50 FGF4 CEP55 JAK2 ALK SPTA1 BCL2L11 SMAD4 DOT1L MEN1 KIT GNA11 MAP2K2 CTNNB1 EWSR1 HGF

Column: 41467_2018_5327_MOESM5_ESM.xlsx-工作表1-Unnamed_9
Caption: feasible to perform genomic profiling of ctDNA from SCLC patients, pre-treatment plasma samples from **2**  Supplementary Data 2
Genes (36): SRC EGFR NFKBIA FRS2 BCL2L2 PDK1 RNF43 CHD2 JAK3 TBX3 TOP2A SDHC RAD51 U2AF2 FAS AURKA NUP93 MAP2K4 FGF6 ZRSR2 EPOR GNA13 PRSS8 IGF2 MSR1 CBLB HIF1A PMS1 KLF4 MET APC CUL3 EXT1 BRD4 SMARCA4 CDK12

Column: 41467_2018_5327_MOESM5_ESM.xlsx-工作表1-Unnamed_10
Caption: feasible to perform genomic profiling of ctDNA from SCLC patients, pre-treatment plasma samples from **2**  Supplementary Data 2
Genes (34): MAP3K1 ELAC2 H3C2 TP53 OR11G2 CHD4 FUBP1 EXT2 FGFR1 JUN FAT1 USPL1 GNAQ PEX11A PMS2 SDHD SRD5A2 AURKB ERBB2 MITF BCL6 CCDC6 NKX2-1 PSMB1 IKBKE AR KLHL6 ROBO3 BRIP1 MTOR SMARCB1 RAD51C CDK13 CYLD

Column: 41467_2018_5327_MOESM5_ESM.xlsx-工作表1-Unnamed_11
Caption: feasible to perform genomic profiling of ctDNA from SCLC patients, pre-treatment plasma samples from **2**  Supplementary Data 2
Genes (35): MUTYH FBXW7 IKZF1 KAT6A FGFR2 CCND1 AXIN1 GAB2 ARAF HNF1A EML4 NOTCH1 SRSF2 PHF6 SERPINB5 BCOR GNAS CDK4 ERBB3 TERT MLH1 ROCK1 RAF1 MAPK1 BTG1 CYP24A1 CHEK1 PSMB5 SMO KNG1 VEGFA POLD1 TPM3 OR1L1 EZH2

Column: 41467_2018_5327_MOESM9_ESM.xlsx-工作表1-Supplementary_Data_6_Dynamic_changes_of_mutations_in_ctDNA
Caption: treatment from 11 patients with post-treatment plasma samples available. As shown in Supplementary Data **6**  Supplementary Data 6
Genes (135): NOTCH1 NOTCH3 SETD2 TSHR TP53 BMPR1A PIK3CB KRAS CSF1R IRS2 ERBB2 ERCC1 CDH1 AR MEN1 DDR1 IL7R CDK6 PTCH1 APC ERBB3 SLIT2 PREX2 ARAF CA5A XPO1 ARID1A BLM RNF43 XRCC1 BRAF KMT2C BCOR MITF NF1 ALK ATRX MAP3K1 PIK3R2 BRD4 EPHA3 AKT2 CIC DOT1L FAT1 PIK3CG FANCA EGFR ERG GAB2 BRIP1 MRE11 EPHB1 MAGI2 ABL1 MSH6 PIK3CA SPTA1 RET HSD3B2 ARID1B EP300 DNMT3A PTCH2 NTRK3 COL4A4 PDGFRA TET2 ATM DICER1 IKZF1 CHEK1 PRKDC KEL ABCC11 HGF U2AF2 PRSS8 PRDM1 JAK1 CBLB KDM5A EPHB2 LRP1B BTK ZNF217 SF3B1 RAD51C SPEN RAF1 CREBBP ERCC3 KDR NSD1 NFKBIA FLT1 AMER1 ADGRA2 KDM5C EPHB6 CDK13 PLCG2 CUL3 ROS1 NTRK2 FUBP1 SMARCA4 RUNX1T1 ROBO3 RPTOR RB1 MET ATR NOTCH2 TOP2A BCR QKI MSR1 SMAD2 GRM3 FGF14 TYR JAK3 MSH2 RANBP2 ABL2 AURKB RICTOR BRCA2 TRRAP POLE IRF4 PML FANCD2 PMS1

Column: 41467_2018_5327_MOESM10_ESM.xlsx-工作表1-Unnamed_1
Caption: 6. Among mutations exclusively detected in post-treatment samples, there were 3 truncating mutations and 1**7**  Supplementary Data 7
Genes (18): RANBP2 MEN1 SETD2 ERCC3 RICTOR ERG XRCC1 TOP2A LRP1B ROS1 PTCH1 SPEN RAD51C CIC PIK3CB EP300 NOTCH2 PRSS8
